Gene lists read by software from the paper's tables and supplementary files (Rummagene). Names were converted to human gene symbols, whatever the organism studied; row order is not kept.

Genes (267): ABCA8, ACVRL1, ADA2, ADAM9, ADAMTS2, ADAMTSL4, ALDH1A1, ALOX15, APCDD1, APOD, ARHGAP31, ARHGEF10L, ATP13A2, ATRNL1, AXL, BAG3, BCAR3, BIRC3, BMP2K, C1QC, C2, C3, CAPN6, CBFA2T3, CBR1, CCDC80, CCDC88A, CCL17, CCL22, CD14, CD163, CD180, CD1E, CD248, CD34, CD68, CD74, CD83, CD86, CD9, CDH1, CDKN1A, CFD, CFP, CIITA, CLIC2, CLIP2, CLU, CNTLN, COCH, COL15A1, COL4A1, COL5A1, COL5A2, COL6A1, COLEC12, CPVL, CPXM2, CREB5, CREG1, CSF1R, CSF2RA, CSF2RB, CSF3R, CSRP1, CST3, CTSB, CTSZ, CTTNBP2NL, CXCL11, CXCL12, CYRIA, DAAM1, DAPK1, DHRS3, DHRS9, DNM1, DPYSL2, DSE, DUSP4, DUSP5, DUSP6, EBI3, ECM2, EFEMP1, EMILIN2, EMP1, EPB41L2, EPB41L3, EPHB1, EPHB2, EPX, ERC1, ETV3, EYA2, F13A1, FAM13A, FAM20C, FBN1, FCN1, FFAR2, FGD2, FILIP1L, FLVCR2, FMN1, FN1, FNDC3B, FPR1, FPR3, FRMD4A, FSCN1, FTL, GAB2, GADD45A, GFPT2, GLUL, GPR157, GPX1, GRK3, GRN, H6PD, HLA-DMA, HLA-DQB1, HLA-DRA, HLA-DRB1, HLA-F, HLX, HMGN3, HSPG2, HTRA3, ICAM1, IFNGR2, IGF1, IGF2, IGFBP5, IGSF6, IL13RA1, IL15RA, IL1RN, IL4I1, IL6R, ITIH5, JCHAIN, KDM2B, KHDRBS3, KLF4, KYNU, LAMA2, LAMB2, LAMC1, LGMN, LILRB4, LILRB5, LIMCH1, LMNA, LPAR1, LRP1, LRRK1, MAFB, MARCKS, MGLL, MGP, MMP14, MMP2, MMP9, MMRN1, MNDA, MPEG1, MRC1, MS4A7, MYOC, MYOF, NAIP, NAV1, NDRG1, NECTIN2, NFAM1, NFIB, NGFR, NID1, NLRP3, NOVA1, NPC2, NPTX2, NRP1, NRP2, NTNG1, NUB1, OGFRL1, OLFML2B, PAPSS2, PCDH20, PDGFC, PDGFRA, PDZD2, PFKFB3, PID1, PIK3CB, PLA2G2D, PLA2G4C, PLBD1, PLEKHO1, PLPP1, PLXNA1, PRCP, PRKCA, PTPRJ, RAB3IL1, RAB8B, RAPGEF1, REPS2, RGL1, RNF144B, RNF19B, SAT1, SCARA5, SEMA3C, SERPINB9, SERPINF1, SERPING1, SIPA1L2, SIRPA, SLC15A3, SLC24A4, SLC2A5, SLC45A3, SLC9A9, SLCO2B1, SLIT3, SMAP2, SNX24, SNX29, SOD2, SPI1, SPIC, SRGAP2, ST7, STAB1, STEAP4, SULF2, SVEP1, TBC1D4, TFEC, TGFBI, TIMP2, TMEM150C, TNFAIP2, TNFAIP3, TNS1, TNS3, TPST1, TREM1, TRIO, TRPM2, TRPM4, TTYH3, TYMP, UBD, VAC14, VCAN, VOPP1, WDFY3, YPEL2, ZC3H12D, ZEB2, ZNF703, ZNF704
Column: 41467_2021_21402_MOESM4_ESM.xlsx-Figure_5a-Unnamed_1

Genes (987): ABCA1, ABCA6, ABCC3, ABCG1, ABHD6, ABI1, ABI3, ABLIM2, ABTB2, ACAP3, ACO1, ACOD1, ACP2, ACSS2, ACTR3, ACVR1B, ACVRL1, ADA2, ADAM9, ADAMDEC1, ADAMTS2, ADAMTSL4, ADAP1, ADAP2, ADGRD1, ADGRG1, AFAP1L2, AGPAT3, AGTPBP1, AIM2, AK7, AKIRIN2, AKR1B1, ALDH1A1, ALDH3A2, ALDH3B1, ALDH9A1, ALOX5AP, ALPK1, AMPD3, ANKRD22, ANO6, ANPEP, ANTXR2, ANXA4, ANXA5, AOAH, AP1B1, AP2A2, APBA1, APBB1IP, APCDD1, APLP2, APOL4, AQP9, ARAP1, ARFGAP3, ARHGAP17, ARHGAP21, ARHGAP22, ARHGAP25, ARHGAP27, ARHGAP31, ARHGEF10L, ARHGEF11, ARID5B, ARL8A, ARL8B, ARMC8, ARRB1, ASAH1, ATF5, ATG3, ATG5, ATG7, ATP10A, ATP10D, ATP11A, ATP13A2, ATP1B3, ATP6AP1, ATP6AP2, ATP6V0A1, ATP6V0C, ATP6V0D1, ATP6V1B2, ATP6V1F, ATP6V1H, ATP9A, ATRNL1, AXL, B4GALT1, BACH1, BAG3, BATF2, BAZ1A, BAZ2B, BCAR3, BCL2A1, BMF, BRI3, BRINP3, BTK, C1QB, C1QC, C1orf162, C1orf21, C3AR1, C5AR1, C9orf72, CADM4, CADPS, CALHM2, CALHM6, CAMK1, CAMKK1, CASP5, CBFA2T3, CBL, CBR1, CCDC112, CCDC170, CCDC22, CCDC88A, CCL1, CCL5, CCL8, CCR1, CCR2, CD14, CD163, CD180, CD1D, CD274, CD2AP, CD300E, CD300LF, CD33, CD34, CD36, CD48, CD5L, CD63, CD68, CD74, CD81, CD83, CD86, CD9, CDC42EP2, CDKN1A, CDKN1C, CEBPA, CEP170, CEP295NL, CEP63, CEPT1, CERK, CERS6, CERT1, CFD, CFLAR, CFP, CHD1, CHPT1, CHST15, CIITA, CITED2, CLCN5, CLCN7, CLEC4A, CLEC4E, CLEC6A, CLEC7A, CLIC2, CLIP2, CLPB, CMIP, CMKLR1, CNDP2, CNNM4, CNTLN, CNTN2, COCH, COL11A1, COP1, CORO2A, CPEB3, CPNE8, CPPED1, CPQ, CPVL, CREB5, CREBBP, CREG1, CRISPLD2, CRYBG3, CSF1R, CSF2RA, CSF2RB, CSF3R, CSRNP1, CST3, CTDSPL, CTIF, CTNND1, CTNS, CTSA, CTSB, CTSH, CTSL, CTSS, CTSZ, CTTNBP2NL, CUL1, CUL5, CX3CR1, CXCL10, CXCL11, CXCL12, CXCL9, CYBA, CYBB, CYFIP1, CYRIA, CYTH4, DAAM1, DAGLB, DAP, DAPK1, DAPP1, DCHS1, DDB2, DDHD1, DENND1B, DERA, DES, DGAT2, DGKE, DHRS9, DIAPH2, DISC1, DLG4, DLGAP4, DMXL2, DNAAF9, DNAH11, DNASE2, DNM1, DOCK4, DOCK5, DOCK7, DOK3, DPF3, DPYD, DPYSL2, DRAM1, DRAM2, DRD1, DSE, DTX3L, DUSP1, DUSP5, DUSP6, DUSP8, DYSF, DZIP1L, EBI3, ECI1, EEPD1, EFHD2, EFL1, EFR3A, EHBP1L1, EHD1, EHD4, EMILIN2, EMP1, ENTPD1, EPB41L2, EPB41L3, EPHA2, EPHB1, EPHB2, EPN1, EPS8, EPSTI1, ERBIN, ERC1, ETV6, EVI2B, EVI5, EVI5L, F13A1, FAM114A1, FAM167A, FAM168A, FAM20A, FAM20C, FAM241A, FAM53B, FCHO2, FCN1, FCN2, FCRL5, FCRL6, FFAR2, FGD2, FGD4, FGR, FHAD1, FKBP15, FKBP1A, FKBP5, FLVCR2, FMN1, FNDC3B, FNIP1, FNIP2, FOXJ3, FOXO3, FOXP2, FPR1, FPR3, FRMD3, FRMD4A, FUT4, FYB1, FZD2, G0S2, GAB1, GAB2, GAB3, GABARAP, GADD45A, GALNS, GALNT6, GALNT9, GASK1B, GBP1, GBP2, GCA, GCH1, GFPT2, GLTP, GLUL, GNAI2, GNAO1, GNB1, GNB4, GNG10, GNPTAB, GNS, GPC1, GPC4, GPR137B, GPR162, GPR84, GPX1, GRAP2, GRB2, GRINA, GRK3, GRK5, GRN, GUCY1B1, H6PD, HCK, HCLS1, HERC2, HERC5, HES4, HEXB, HIVEP3, HK2, HK3, HLA-DMA, HLA-DQA1, HLA-DQB1, HLA-DRA, HLA-DRB1, HLA-F, HLX, HMOX1, HNMT, HOMER3, HPS1, HRH1, HRH2, HS6ST1, HSD11B1, HTR7, ICAM1, IFI30, IFI35, IFIH1, IFIT2, IFNGR1, IFNGR2, IFT81, IGF2R, IGFBP4, IGSF6, IHO1, IL13RA1, IL15RA, IL1B, IL1RN, IL27, IL6R, INPP5D, INPP5F, IPMK, IQSEC1, IRF2BP2, IRF2BPL, IRF5, IRF7, ISG15, ITGA9, ITM2B, ITPR2, ITPRID2, ITSN1, JAKMIP2, JDP2, JUP, KANSL1L, KATNIP, KCNH3, KCNJ10, KCNJ2, KCNMA1, KCNQ1, KCTD12, KDM1B, KDM6B, KEL, KIAA0513, KIF13A, KIF16B, KLF3, KLF4, KLF7, KMO, KYNU, LAG3, LAMC1, LAMP1, LAP3, LAPTM5, LAT2, LDLRAD3, LGALS3BP, LGMN, LHFPL2, LILRB4, LILRB5, LIMS1, LIPA, LITAF, LMNA, LMO2, LMTK2, LPCAT1, LPCAT2, LPGAT1, LRP1, LRP11, LRPAP1, LRRC25, LRRK1, LRRK2, LTBR, LY6E, LYN, LYZ, MAFB, MAG, MAN1C1, MAN2A1, MANBA, MAP1S, MAP3K3, MAPKAPK2, MARCKS, MARK1, MCOLN1, MCTP1, MED13L, MEFV, MEGF9, MERTK, MGLL, MICAL1, MICU1, MILR1, MITF, MKNK1, MMP17, MMP9, MN1, MNDA, MOB1B, MOB3B, MOCOS, MPEG1, MPP1, MRC1, MRTFA, MS4A14, MS4A4A, MS4A4E, MS4A7, MSR1, MSRA, MTCH1, MTHFD2, MVP, MX1, MX2, MYCL, MYO10, MYO7A, MYO9B, MYOF, MYRF, N4BP1, NAAA, NADK, NAGK, NAIP, NAMPT, NAPA, NAV1, NCEH1, NCF1, NCF2, NCF4, NCKAP1L, NCOA2, NCOA4, NCOR2, NDRG1, NECAP2, NECTIN1, NECTIN2, NEDD4L, NEGR1, NEURL1, NEURL3, NF1, NFAM1, NFAT5, NFE2L2, NFIC, NFKBIA, NFKBIB, NFKBIE, NFKBIZ, NGFR, NHSL2, NIN, NINJ1, NLN, NLRP1, NLRP3, NME7, NOTCH2, NPC1, NPC2, NPTX2, NR1H3, NRG2, NRP1, NRP2, NRROS, NT5C2, NUCB1, NUP205, OAS1, OASL, OGFRL1, OLFM1, OLFML2B, OLR1, OPHN1, OSBPL11, OSBPL1A, OSBPL3, OSBPL6, P2RX1, P2RX4, P2RY13, P2RY2, P2RY6, PACSIN2, PADI2, PAK1, PANK2, PANX1, PAPSS2, PARP14, PARVB, PATL1, PAX3, PDCD1LG2, PDE1B, PDE8B, PDGFB, PDGFC, PDLIM5, PEA15, PELI1, PEPD, PER1, PFKFB3, PGM5, PHLDA2, PHRF1, PHTF2, PID1, PIEZO1, PIK3AP1, PIK3CB, PIK3R5, PIM3, PIP4P2, PITPNA, PLA2G15, PLA2G2D, PLA2G4A, PLA2G4C, PLAGL2, PLAUR, PLBD1, PLBD2, PLCB1, PLCB3, PLD1, PLD4, PLEKHM1, PLEKHM2, PLEKHO1, PLK2, PLOD1, PLPP1, PLVAP, PLXNA1, PLXNA4, PLXNB2, PNMA1, PNRC1, POU2F2, PPARG, PPM1J, PPM1L, PPP1R14C, PPP1R15A, PPP1R18, PPP1R9B, PPT1, PRCP, PRDM1, PRDM14, PRKAG2, PRKAR2B, PRKCA, PRKCD, PRR13, PRRG1, PRXL2A, PSAP, PSTPIP2, PTAFR, PTGS2, PTP4A2, PTPN1, PTPN18, PTPRB, PTPRE, PTPRJ, PTPRO, PTPRR, PTX3, PYGL, QKI, QTMAN, RAB1A, RAB20, RAB39A, RAB3IL1, RAB5C, RAB8B, RAC1, RAPGEF1, RASGEF1B, RASGRP4, RASSF2, RASSF4, RBM47, RELB, RELT, RENBP, REPS2, RGL1, RGS10, RGS18, RHBDF2, RHOQ, RHOU, RIPK2, RNASE6, RNASEH1, RNASEH2B, RNASEK, RND3, RNF13, RNF135, RNF144B, RNF149, RNF19B, RNH1, RP2, RRAS, RREB1, RUBCN, RUFY1, RUFY3, RUFY4, RUNX1, RUSC2, RXRA, S1PR5, SAMD4A, SAMTOR, SARM1, SASH1, SAT1, SCARF1, SCIMP, SCIN, SCLT1, SCN1B, SCPEP1, SDC2, SDC3, SDHB, SEMA3G, SEMA4A, SEMA5A, SERPINB1, SERPINB10, SERPINB9, SERPING1, SETD1B, SGK1, SGPL1, SGPP1, SGTB, SH2B2, SH2B3, SH3PXD2B, SH3RF3, SH3TC1, SHOX2, SHROOM4, SHTN1, SIGLEC1, SIPA1L2, SIRT2, SKAP2, SLAMF8, SLAMF9, SLC11A1, SLC11A2, SLC12A9, SLC15A3, SLC22A4, SLC24A4, SLC2A6, SLC31A1, SLC31A2, SLC35F6, SLC37A2, SLC38A7, SLC40A1, SLC43A2, SLC43A3, SLC45A3, SLC47A1, SLC7A7, SLC8B1, SLC9A2, SLC9A9, SLCO2B1, SMAD1, SMAP2, SMCR8, SMURF1, SNAP23, SNAP25, SNX10, SNX18, SNX2, SNX20, SNX24, SNX29, SNX30, SOD2, SORBS3, SPART, SPATC1, SPEN, SPHK1, SPI1, SPIC, SRC, SREBF1, SREBF2, SRGAP1, SRGAP2, SRGN, ST3GAL5, ST3GAL6, ST8SIA4, ST8SIA5, STAB1, STAC, STAC3, STEAP4, STING1, STK24, STK3, STK38L, STON2, STX3, STX7, SULF2, SUSD6, SWAP70, SYNJ1, SYNM, SYP, SYT7, TANK, TBC1D10B, TBC1D14, TBC1D2, TBC1D8, TBC1D9, TBXAS1, TCF4, TCF7L1, TCN2, TECPR2, TENT5A, TET2, TET3, TFE3, TFEB, TFEC, TGFBI, TGM2, THADA, THEMIS2, TIMP1, TIMP2, TKT, TLE3, TLE4, TLR2, TLR4, TLR7, TLR8, TMBIM1, TMCC3, TMEM156, TMEM176A, TMEM176B, TMEM255A, TMEM268, TMEM51, TMLHE, TNFAIP2, TNFAIP3, TNFRSF10D, TNFRSF14, TNFRSF1A, TNFRSF1B, TNFRSF21, TNFSF10, TNFSF12-TNFSF13, TNFSF15, TNFSF18, TNIP1, TNRC18, TNS1, TNS3, TOLLIP, TOM1, TOP1, TOR3A, TP53INP2, TPMT, TPP1, TPST1, TRAF1, TRAF3, TRAK1, TRAM2, TREM1, TREM2, TREML1, TREML2, TREML4, TRIB1, TRIM25, TRIM36, TRIM72, TRIO, TRIP12, TRPC4AP, TRPM2, TRPM4, TRPS1, TSPAN33, TSPO, TTC7B, TTYH3, TXNIP, TYMP, UBAP2, UBE2Z, UBL3, UCP2, UGCG, ULK2, UNC93B1, USP32, USP6NL, UVRAG, VASP, VCAM1, VCAN, VDR, VLDLR, VMO1, VMP1, VPS26A, VRK2, VSIR, VTI1A, WARS1, WASF2, WDFY1, WDFY2, WDFY3, WDR81, WHRN, WIPI1, WLS, WSB1, WSB2, XRN1, YPEL2, YWHAG, ZBTB24, ZBTB47, ZC3H12C, ZEB2, ZFAND3, ZFAND4, ZFAND5, ZFP36, ZFP36L1, ZFYVE16, ZFYVE26, ZFYVE28, ZMIZ2, ZNF236, ZNF385A, ZNF532, ZNF703, ZNF704, ZNF710, ZSCAN18
Column: 41467_2021_21402_MOESM4_ESM.xlsx-Figure_5a-Unnamed_5

Genes (867): ABCA1, ABCC3, ABCG1, ABHD6, ABI1, ABI3, ABTB2, ACAP3, ACO1, ACOD1, ACSL1, ACSS2, ACTR3, ACVR1B, ADA2, ADAM19, ADAM9, ADAMDEC1, ADAMTS2, ADAMTSL4, ADAP1, AGPAT3, AGTPBP1, AIM2, AKIRIN2, AKR1B1, ALDH1A1, ALDH3A2, ALDH9A1, ALOX5AP, ALPK1, AMPD3, ANO6, ANPEP, ANTXR2, ANXA3, ANXA4, ANXA5, AOAH, AP1B1, AP2A2, APBA1, APBB1IP, APCDD1, APLP2, APOL4, AQP9, ARAP1, ARFGAP3, ARHGAP17, ARHGAP21, ARHGAP25, ARHGAP27, ARHGAP31, ARHGEF10L, ARHGEF11, ARID5B, ARL8A, ARL8B, ARMC8, ARRB1, ASAP1, ASIC1, ATF5, ATG3, ATG5, ATG7, ATP10A, ATP10D, ATP11A, ATP13A2, ATP1B3, ATP6AP1, ATP6AP2, ATP6V0A1, ATP6V0C, ATP6V0D1, ATP6V1B2, ATP6V1F, ATP6V1H, ATRNL1, B4GALT1, BACH1, BAG3, BATF2, BAZ1A, BAZ2B, BCL11B, BCL2A1, BIRC3, BLK, BMF, BMP2K, BRI3, BRINP3, BTK, C1orf162, C1orf21, C9orf72, CADM4, CADPS, CALHM2, CAMKK1, CASP5, CBFA2T3, CBL, CBR1, CCDC112, CCDC170, CCDC22, CCDC88A, CCL1, CCL5, CCL8, CCR1, CCR2, CD14, CD163, CD180, CD1C, CD1E, CD200R1, CD274, CD28, CD2AP, CD33, CD34, CD3D, CD3E, CD48, CD5, CD5L, CD6, CD63, CD68, CD74, CD81, CD83, CD86, CDH19, CDKN1A, CEBPA, CEP170, CEP63, CEPT1, CERK, CERS6, CERT1, CFD, CFLAR, CFP, CHD1, CHL1, CHPT1, CHST15, CIITA, CITED2, CLCN5, CLCN7, CLEC2D, CLEC4A, CLEC6A, CLEC7A, CLIC2, CLIP2, CLPB, CMIP, CNDP2, CNNM4, CNTLN, CNTN2, COCH, COP1, CORO2A, CPEB3, CPNE8, CPPED1, CPVL, CREB5, CREBBP, CREG1, CRISPLD2, CRYBG3, CSF1R, CSF2RA, CSF2RB, CSF3R, CSRNP1, CST3, CTDSPL, CTIF, CTNND1, CTNS, CTSA, CTSB, CTSH, CTSL, CTSS, CTSZ, CTTNBP2NL, CUL1, CUL5, CXCL10, CXCL11, CXCL12, CYBA, CYBB, CYFIP1, CYRIA, CYTH4, DAAM1, DAGLB, DAP, DAPK1, DAPP1, DDB2, DDHD1, DENND1B, DERA, DES, DGAT2, DGKE, DHRS3, DHRS9, DIAPH2, DLG4, DLGAP4, DMXL2, DNAAF9, DNAH11, DNM1, DOCK5, DOK3, DPYD, DPYSL2, DRAM2, DRD1, DSE, DTX3L, DUSP1, DUSP4, DUSP5, DUSP6, DUSP8, DYSF, DZIP1L, EBI3, ECI1, EEPD1, EFHD2, EFL1, EFR3A, EHBP1L1, EHD1, EHD4, EMILIN2, ENTPD1, EPB41L2, EPB41L3, EPHA2, EPHB1, EPHB2, EPN1, EPSTI1, ERBIN, ERC1, ETV6, EVI2B, EVI5, EVI5L, F13A1, FAM114A1, FAM167A, FAM168A, FAM241A, FAM53B, FBXW8, FCN1, FCN2, FCRL5, FCRL6, FFAR2, FGD2, FGD4, FGR, FKBP15, FKBP1A, FKBP5, FLVCR2, FMN1, FN1, FNDC3B, FNIP1, FNIP2, FOXJ3, FOXO3, FPR1, FPR3, FRMD3, FRMD4A, FYB1, G0S2, GAB1, GAB2, GAB3, GABARAP, GADD45A, GALNS, GALNT6, GALNT9, GBP1, GBP2, GCA, GCH1, GFPT2, GLT1D1, GLTP, GLUL, GNAI2, GNB1, GNB4, GNG10, GNPTAB, GNS, GPC4, GPR137B, GPR162, GPR84, GPX1, GRAMD2B, GRAP2, GRB2, GRIN3A, GRINA, GRK3, GRK5, GRN, H6PD, HCK, HCLS1, HERC2, HERC5, HEXB, HIVEP3, HK2, HK3, HLA-DMA, HLA-DQA1, HLA-DQB1, HLA-DRA, HLA-DRB1, HLA-F, HLX, HNMT, HOMER3, HPS1, HS6ST1, ICAM1, IFI30, IFI35, IFIH1, IFIT2, IFNGR1, IFNGR2, IFT81, IGF2R, IGFBP4, IGSF6, IL13RA1, IL15RA, IL1B, IL1RN, IL27, IL6R, INPP5D, INPP5F, IPMK, IQSEC1, IRF2BP2, IRF2BPL, IRF5, IRF7, ISG15, ITK, ITM2B, ITPR2, ITPRID2, ITSN1, JAKMIP2, JCHAIN, JUP, KANSL1L, KATNIP, KCNH3, KCNMA1, KCNQ1, KCTD12, KDM1B, KDM6B, KEL, KIAA0513, KIF13A, KIF16B, KLF3, KLF4, KLF7, KYNU, LAG3, LAMC1, LAMP1, LAP3, LAPTM5, LAT2, LDLR, LGALS3BP, LILRB4, LILRB5, LIMS1, LIPA, LITAF, LMNA, LMTK2, LMTK3, LPCAT1, LPCAT2, LPGAT1, LRP1, LRP11, LRP5, LRPAP1, LRRK1, LRRK2, LY6E, LYN, LYZ, MAFB, MAN1C1, MAN2A1, MANBA, MAP1S, MAP3K3, MAPKAPK2, MARCKS, MCOLN1, MCTP1, MED13L, MEFV, MEGF9, MGLL, MICAL1, MICU1, MITF, MKNK1, MMP17, MNDA, MOB1B, MOB3B, MOCOS, MPEG1, MRC1, MRTFA, MS4A4A, MS4A4E, MSRA, MTCH1, MTHFD2, MVP, MX1, MX2, MYCL, MYO10, MYO9B, MYOF, MYRF, N4BP1, NAAA, NADK, NAGK, NAIP, NAMPT, NAPA, NAV1, NCF1, NCF2, NCF4, NCKAP1L, NCOA2, NCOA4, NCOR2, NDRG1, NECAP2, NECTIN2, NEDD4L, NEURL1, NEURL3, NF1, NFAM1, NFAT5, NFE2L2, NFIC, NFKBIA, NFKBIB, NFKBIE, NFKBIZ, NGFR, NHSL2, NIN, NLN, NLRP1, NLRP3, NME7, NOTCH2, NPC1, NPC2, NPTX2, NR1H3, NRG2, NRP1, NRP2, NRROS, NT5C2, NUCB1, NUP205, OAS1, OASL, OGFRL1, OLFM1, OSBPL11, OSBPL3, P2RX1, P2RX4, P2RY13, PACSIN2, PADI2, PANK2, PANX1, PAPSS2, PARP14, PARVB, PATJ, PATL1, PDCD1LG2, PDE1B, PDE8B, PDGFC, PDK2, PDLIM5, PEA15, PELI1, PEPD, PER1, PFKFB3, PHLDA2, PHRF1, PHTF2, PID1, PIEZO1, PIK3AP1, PIK3CB, PIK3R5, PIM3, PITPNA, PLA2G15, PLA2G4A, PLA2G4C, PLAGL2, PLAUR, PLBD1, PLBD2, PLCB1, PLCB3, PLD1, PLEKHM1, PLEKHM2, PLEKHO1, PLK2, PLPP1, PLXNB2, PNMA1, PNRC1, POLD1, POU2F2, PPARG, PPM1J, PPM1L, PPP1R14C, PPP1R15A, PPP1R18, PPP1R9B, PPT1, PRCP, PRDM1, PRKAG2, PRKAR2B, PRKCA, PRKCD, PRR13, PRXL2A, PSAP, PSTPIP2, PTGS2, PTP4A2, PTPN1, PTPN18, PTPRE, PTPRJ, PTX3, PYGL, QKI, QTMAN, RAB1A, RAB5C, RAB8B, RAC1, RAPGEF1, RASGEF1B, RASSF2, RASSF4, RBM47, RELB, RELT, REPS2, RGL1, RGS10, RHBDF2, RHOQ, RHOU, RIPK2, RNASEH1, RNASEH2B, RNASEK, RNF13, RNF135, RNF144B, RNF149, RNF19B, RNH1, RP2, RRAS, RREB1, RUBCN, RUFY1, RUFY3, RUFY4, RUNX1, RXRA, S100A8, S100A9, SAMD4A, SAMTOR, SARM1, SASH1, SAT1, SCARF1, SCIN, SCLT1, SCN1B, SCPEP1, SDHB, SEMA4A, SEMA5A, SERPINB1, SERPINB9, SERPING1, SETD1B, SGK1, SGPL1, SGPP1, SH2B2, SH2B3, SH3RF3, SH3TC1, SHROOM4, SHTN1, SIPA1L2, SIRT2, SIT1, SKAP2, SLAMF8, SLC11A1, SLC11A2, SLC12A9, SLC15A3, SLC22A4, SLC24A4, SLC2A6, SLC31A1, SLC31A2, SLC35F6, SLC37A2, SLC38A7, SLC40A1, SLC43A2, SLC43A3, SLC45A3, SLC46A2, SLC7A7, SLC8B1, SLC9A2, SLC9A9, SMAP2, SMCR8, SMURF1, SNAP23, SNX10, SNX18, SNX2, SNX20, SNX24, SNX29, SNX30, SOD2, SORBS3, SPART, SPEN, SPHK1, SPI1, SRC, SREBF1, SREBF2, SRGAP2, SRGN, ST3GAL5, ST3GAL6, ST7, ST8SIA1, ST8SIA4, ST8SIA5, STAC, STAC3, STEAP4, STING1, STK24, STK3, STK38L, STX3, STX7, SULF2, SUSD3, SUSD6, SWAP70, SYNE2, SYNJ1, SYNM, TANK, TBC1D10B, TBC1D14, TBC1D2, TBC1D8, TBC1D9, TBL1X, TCF4, TCF7L1, TCN2, TECPR2, TENT5A, TET2, TET3, TFCP2L1, TFE3, TFEB, TFEC, TGFBI, THADA, THEMIS2, TIGIT, TKT, TLE3, TLE4, TLR2, TLR4, TLR8, TMBIM1, TMCC3, TMEM156, TMEM268, TMLHE, TNFAIP2, TNFAIP3, TNFRSF10D, TNFRSF14, TNFRSF1A, TNFRSF1B, TNFSF12-TNFSF13, TNIP1, TNRC18, TNS1, TNS3, TOLLIP, TOM1, TOP1, TOR3A, TPP1, TPST1, TRAF1, TRAF3, TRAK1, TRAM2, TREM1, TRIB1, TRIM25, TRIM36, TRIO, TRIP12, TRPC4AP, TRPM2, TRPM4, TRPS1, TSPAN33, TSPO, TTC7B, TTYH3, TXNIP, TYMP, UBAP2, UBD, UBE2Z, UBL3, UCP2, UGCG, ULK2, UNC93B1, USP32, USP6NL, UVRAG, VASP, VCAM1, VCAN, VLDLR, VMP1, VOPP1, VPS26A, VRK2, VSIR, VTI1A, WARS1, WASF2, WDFY1, WDFY2, WDFY3, WDR81, WIPI1, WLS, WSB1, WSB2, XRN1, YPEL2, YWHAG, ZBTB24, ZBTB47, ZC3H12D, ZEB2, ZFAND3, ZFAND4, ZFAND5, ZFP36, ZFP36L1, ZFYVE16, ZFYVE26, ZFYVE28, ZMIZ2, ZNF236, ZNF385A, ZNF532, ZNF703, ZNF710, ZNF831
Column: 41467_2021_21402_MOESM4_ESM.xlsx-Figure_5a-Unnamed_9

Genes (6): CD69, FABP9, IFNG, KLRC1, KLRK1, NCR1
Column: 41467_2021_21402_MOESM4_ESM.xlsx-Figure_supplemental_3c-MAC; 41467_2021_21402_MOESM4_ESM.xlsx-Figure_supplemental_3c-Unnamed_3; 41467_2021_21402_MOESM4_ESM.xlsx-Figure_supplemental_3d-AGM; 41467_2021_21402_MOESM4_ESM.xlsx-Figure_supplemental_3d-Unnamed_3

Paper: PMC7904927
